Paper: PMC3162044
Gene lists read by software from the paper's tables and supplementary files (Rummagene). Names were converted to human gene symbols, whatever the organism studied; row order is not kept.

Column: v1.xml-Table_3-Gene
Genes (51): CYP1B1, TLR2, DNMT3B, APEX1, ESR2, CYP1A1, SHBG, APOB, IL1RN, GSTM1, HSD3B2, CYP7A1, RAD23B, ABCG8, CASP8, CYP2C19, GSTP1, GSTT1, INS, SRD5A2, PPARD, XPC, HSD17B1, ALOX5, LPL, AR, PPARG, HSD17B3, ESR1, PTGS2, TLR4, COMT, CETP, CCKAR, CYP17A1, IL1B, CYP19A1, IL10, TP53, CR1, MTHFR, IL6, ERCC2, KRAS, OGG1, NAT2, EGF, LRPAP1, LDLR, XRCC1, MSH2
